Source: Rummagene, which extracts columns of genes from supplementary tables. Genes are given as human symbols even where the study used another organism, and not in the table's order.

Genes (19): EIF4A1, NRP1, PTEN, CAV1, E2F2, KAT7, SNAI1, YBX1, FBXO22, ZEB1, PIK3R1, TGFBR1, WNT2, ATG7, SOX4, NFKBIA, IVNS1ABP, CDK6, TCEAL1
Column: Table_2.docx-0-target_gene
Caption: Click here for additional data file

Genes (24): NR2F6, VEGFA, SOX9, TIMP3, RCAN1, MAPK1, MAPK14, CTNND1, TCEAL1, JAK2, MYC, GLI2, NFATC3, CDK4, JPT1, CCAR1, ZEB1, SOX2, CAB39, PTEN, DAB2IP, PTK2, TXNDC5, IFI27
Column: Table_5.docx-0-target_gene
Caption: Click here for additional data file

Genes (15): CDC25A, E2F1, BMI1, CREB5, IGF1, APC2, CSE1L, PKM, PTMA, LASP1, EZH2, HOXB7, ZEB1, SH2B1, ITGA7
Column: Table_3.docx-0-target_gene
Caption: Click here for additional data file

Paper: PMC8082141
